Source: Rummagene, which extracts columns of genes from supplementary tables. Genes are given as human symbols even where the study used another organism, and not in the table's order.

Genes (13): AMBN, AMELX, AMTN, COL1A1, DMP1, DSPP, ENAM, IBSP, KLK4, MEPE, MMP20, ODAM, SPP1
Column: 239_2021_10017_MOESM1_ESM.xlsx-Table_S1-Table_S1_Summary_of_the_13_Candidate_Genes; 239_2021_10017_MOESM1_ESM.xlsx-Table_S2-Table_S2_Likelihood_and_Omega_Values_Estimated_under_Branch_Models_of_the_Selective_Pressures_on_Tooth-related_Genes; 239_2021_10017_MOESM1_ESM.xlsx-Table_S3-Table_S3_Results_for_branch-site_model_analyses_on_13_tooth-related_genes; 239_2021_10017_MOESM1_ESM.xlsx-Table_S4-Table_S4_Statistical_test_of_evolutionary_rates_in_different_genes
Caption: Supplementary file1 (XLSX 69 kb)

Genes (7): AMBN, AMELX, AMTN, ENAM, KLK4, MMP20, ODAM
Column: 239_2021_10017_MOESM1_ESM.xlsx-Table_S5-Table_S5_Phylogenetically_controlled_regression_analyses_between_the_root-to-tip_ω_and_average_enamel_thickness
Caption: Supplementary file1 (XLSX 69 kb)

Paper: PMC8318974
